Paper: PMC5962417
Source: Rummagene, which extracts columns of genes from supplementary tables. Genes are given as human symbols even where the study used another organism, and not in the table's order.

Column: v1.xml-Table_1-6_HOURS_POSTREPERFUSION; v1.xml-Table_2-24_HOURS_POSTREPERFUSION
Genes (5): CD274, CD80, CD86, ICAM1, SELE
